Paper: PMC9763013
Source: Rummagene, which extracts columns of genes from supplementary tables. Genes are given as human symbols even where the study used another organism, and not in the table's order.

Column: JO2022-8179208.nxml--Immune_cell
Caption: (CD11b, CEACAM8, ITGAM and MPO), and dendritic cells (NRP1, ITGAX and CD83) in COAD (**Table 3**)  Correlation between MACC1 and biomarkers of immune cells in COAD determined by GEPIA2 databaseB cellCD79ACD79BCD8+T cellCD8BCD4+T cellM1 macrophageCD86TLR2IRF5PTGS2M2 macrophageMS4A4ACD206CD115CD301Dectin-1ARG1NeutrophilCEACAM8ITGAMMPOCCR7Dendritic cellHLA-DQB1HLA-DPA1CD1CNRP1ITGAXCD83
Genes (24): ARG1, CCR7, CD1C, CD4, CD79A, CD79B, CD83, CD86, CD8A, CD8B, CEACAM8, CLEC10A, CSF1R, HLA-DPA1, HLA-DQB1, IRF5, ITGAM, ITGAX, MPO, MRC1, MS4A4A, NRP1, PTGS2, TLR2
